Paper: PMC9929558
Gene lists read by software from the paper's tables and supplementary files (Rummagene). Names were converted to human gene symbols, whatever the organism studied; row order is not kept.

Column: Table3.DOCX-0-Table_S3_The_primer_information_for_model_genes
Caption: Click here for additional data file
Genes (5): CCND2, PDGFB, PECAM1, POSTN, TIMP1

Column: Table2.DOCX-0-Gene
Caption: Click here for additional data file
Genes (6): CCND2, MET, PDGFB, PECAM1, POSTN, TIMP1
